Source: Rummagene, which extracts columns of genes from supplementary tables. Genes are given as human symbols even where the study used another organism, and not in the table's order.

Genes (79): C2 NFKBIL1 CLIC1 EHMT2 SKIC2 MSH5 ABHD16A MPIG6B CSNK2B NEU1 ATAT1 TUBB PPP1R18 LY6G6F HSPA1A NELFE ZBTB12 MICA PBX2 BAG6 NCR3 AGPAT1 VARS2 DDX39B APOM FKBPL EGFL8 C6orf47 VWA7 ATF6B IER3 TNF PRRT1 LTB C4B ATP6V1G2 HLA-E DDR1 LY6G6C GPSM3 GNL1 WHR1 C4A VARS1 ABCF1 GTF2H4 NOTCH4 DDAH2 TNXB SAPCD1 MICB HSPA1B C6orf136 HSPA1L POU5F1 AGER PPT2 GPANK1 RNF5 LTA HLA-C HLA-B LSM2 DHX16 MRPS18B LST1 TCF19 LY6G5C NRM PRRC2A LY6G5B PRR3 PPP1R10 FLOT1 MDC1 DXO CCHCR1 CYP21A2 AIF1
Column: mmc3.xlsx-cis_eqtls_edit-Gene; mmc3.xlsx-cis_eqtls_edit-GeneSymbol; mmc3.xlsx-Sheet2-Gene; mmc3.xlsx-Sheet2-GeneSymbol
Caption: being PSORS1C3 (p value 8.10 × 10−62) and MICA (p value 1.21 × 10−52) (**Table S2**)  Table S2Associations of Expression Quantitative Trait Locus (eQTL) in Blood with the Results of Penicillin Allergy Meta-analysis Based on the eQTLGen Consortium Data eQTLGen is a meta-analysis of cis-/trans-eQTLs from 37 datasets with a total of 31,684 individuals. Signed stats column indicates the direction that is either “+” indicating that risk increasing allele increases the expression of the gene or “-” indicating the risk increasing allele decreases the expression of the gene

Paper: PMC7536643
